Paper: PMC11247883 (part 2 of 3)
Source: Rummagene, which extracts columns of genes from supplementary tables. Genes are given as human symbols even where the study used another organism, and not in the table's order.

Column: 13059_2024_3307_MOESM1_ESM.xlsx-Table_S2-GE3_Name
Genes (682): AAR2, ABCC6, ABHD13, ABHD5, ABI1, ACAN, ACO1, ACP1, ACSS3, ADAT2, ADCK1, ADCY5, ADGRG7, ADRA1A, AFF3, AFG2A, AFM, AGA, AGBL1, AGER, AGMO, AGPAT5, AHI1, AHSA1, AKAP13, ALKAL2, AMACR, ANGPT2, ANKK1, ANKRA2, ANKRD17, ANKRD28, AP3B1, APBB2, APC, APOA1, APOBEC2, APPL1, ARF5, ARHGAP20, ARHGAP44, ARHGEF3, ARL6IP1, ARPIN, ARV1, ASB14, ASB5, ATAD1, ATG10, ATIC, ATP13A1, ATP1B3, ATP2A1, ATP5MC1, ATP5MK, ATP9A, ATXN1, B3GALNT2, B3GALT2, B3GAT2, BAZ2B, BBC3, BBS2, BCL11A, BCL2A1, BDP1, BHLHA9, BLOC1S4, BOD1L1, BRCA2, BRD7, BSND, BTBD9, BTG3, BUB1, BUB3, C8A, CA2, CAB39L, CACNG3, CALCB, CALCRL, CALN1, CAPSL, CARMIL1, CASKIN2, CASP6, CAV3, CBLB, CBLN4, CBR1, CBY3, CCDC110, CCDC190, CCDC59, CCDC60, CCDC68, CCK, CCNH, CCNI2, CCNY, CCT6B, CCT8L2, CD200R1L, CD44, CD80, CD83, CDCA7L, CDH19, CDH2, CDK1, CDK14, CDK20, CDO1, CDS1, CEP78, CERK, CFAP298, CHD1, CHD6, CHD9, CHIC2, CHODL, CLDN10, CLDN11, CLDN20, CLEC1A, CLEC3A, CLIC5, CLSTN3, CNKSR3, CNOT11, CNTN1, COA6, COL22A1, COL2A1, COX7B2, COX7C, CPAMD8, CPED1, CPNE5, CRACR2A, CRHBP, CRISP2, CRTC3, CSH2, CTDSPL2, CUL1, CYP26A1, CYP2C18, CYP46A1, CYP4V2, CYRIB, DCT, DCTD, DCTPP1, DDI1, DDIT4L, DEFB112, DENND11, DET1, DGKH, DIMT1, DMGDH, DNAJB9, DNAJC15, DNAJC25, DNER, DOCK1, DROSHA, DSCC1, DST, DUSP26, DUSP8, DYDC2, DZIP1, EAPP, EBF3, EDARADD, EDNRA, EFL1, EFNB2, EFR3B, ELAC2, EPB41L4B, EPC1, EPCAM, ERAP2, ERN2, ESF1, EVC, EXOC1L, EZH2, F13A1, FABP12, FAM114A2, FAM124B, FAM149A, FAM169A, FAM184A, FAM209A, FAM216B, FAM3C, FAM43A, FAM91A1, FANCL, FARS2, FASTKD3, FAT3, FAXDC2, FBXO21, FBXW10B, FBXW8, FCGR3A, FGFBP1, FGFR1OP2, FHL3, FKTN, FOXB1, FOXB2, FRRS1L, FTO, FZD2, FZD3, G3BP1, GABPA, GABRA2, GAD1, GADL1, GALNT12, GALNT17, GALNT9, GALR1, GCNT1, GDPD4, GEMIN4, GFRA2, GIMAP4, GIMAP7, GIMAP8, GJB2, GJB4, GJD4, GLIPR1L1, GLP1R, GLYATL3, GNAT3, GNG10, GNGT1, GPALPP1, GPR137B, GPR26, GPR55, GRAMD1C, GSPT1, GSTO1, GTF2A1L, GTF2B, GTPBP6, HAS2, HCFC2, HDHD2, HEXD, HHAT, HIPK2, HJURP, HMMR, HNRNPK, HRH1, HRH2, HS3ST1, HS3ST4, HSPA2, ICA1, IER2, IFT57, IGFBP7, IL17A, IL17RB, IL1R2, IL36R, IL5RA, IL7, INPP4B, INSC, IRAG1, IRAK4, IRF2BPL, IRX1, ITFG1, ITPR1, ITPRID1, ITPRIPL2, JMJD7, KANK1, KBTBD2, KBTBD7, KCNAB2, KCNC1, KCNH1, KCNH8, KCNJ15, KCNK13, KCNK3, KCNMA1, KCTD12, KDM8, KIAA1191, KIAA1549, KIAA1671, KIAA1958, KIF16B, KIFAP3, KIRREL3, KLC2, KLF10, KLHL41, KMT2C, KTI12, LAMA1, LAMP5, LCA5, LGALSL, LIFR, LIG4, LIN7A, LNPK, LPIN3, LRRC8B, LRRK2, LSG1, LTA, LTN1, LY86, MACF1, MAN1A1, MANSC4, MAP10, MAP2K5, MAP3K20, MAP3K4, MARCKS, MATCAP2, MATN1, MBD2, MBLAC2, MBNL1, MBNL2, MC4R, MCM4, MCPH1, MDM4, MED17, MEF2C, MET, METTL6, MFHAS1, MFSD6, MILR1, MIOS, MKI67, MKRN2OS, MND1, MNS1, MOB1A, MPHOSPH8, MRPL13, MRPL18, MRPS11, MRPS14, MRPS27, MSANTD3, MSH2, MSL2, MSMO1, MSTN, MTDH, MTHFD1, MTNR1A, MUC7, MYH11, MYH8, MYO9A, MYOT, MYRFL, N4BP1, NAIF1, NALF1, NARS2, NBEA, NCOA4, NDNF, NDUFA12, NDUFB6, NDUFS6, NEBL, NEK2, NEURL4, NFIA, NFIL3, NIPSNAP3A, NKX2-2, NME1, NMS, NPAS2, NPR2, NPR3, NPS, NR2F2, NT5C1B, NTM, NUDT5, OGFOD1, OLFM4, OPN3, OPN4, OR1G1, OR4D2, OTOF, OTOS, OXTR, P2RY12, PACRG, PAIP2B, PALM2AKAP2, PALM3, PAMR1, PANX3, PAPOLB, PAPPA, PARK7, PAWR, PAX4, PAXIP1, PC, PCP4, PDCD7, PDE3A, PDZRN4, PEPD, PER2, PGGT1B, PGK2, PHACTR1, PHF20L1, PHIP, PIK3R4, PIWIL1, PKDCC, PKIA, PLAC9, PLCL2, PLEKHD1, PLEKHG1, PLEKHG6, PLRG1, PLSCR1, PNMA8A, PODXL2, POLE4, POLK, POU3F2, PPFIA2, PPFIA4, PPIC, PPIL4, PPP1CC, PRDM10, PRKCQ, PRKDC, PRKN, PRMT3, PRR14L, PRR15, PRSS23, PSMC6, PTK2, PTK2B, PXYLP1, PYGB, QRFPR, QSOX2, RAB11FIP5, RAB17, RAB23, RAB2A, RAB6B, RALGAPA2, RAMAC, RASGEF1B, RASSF5, RAVER2, RBBP4, RBL2, RBMS1, RBMS3, RBP4, RCC1L, RETSAT, REXO1, RFC5, RGL1, RGS20, RHO, RHOBTB2, RIOK1, RMC1, RNF139, RNF183, RNF217, RNMT, RPAP2, RPAP3, RPH3AL, RPL34, RPRD1A, RPRD1B, RPS6KA5, RSRC2, S1PR3, SACK1D, SALL4, SAMD12, SAMHD1, SASH1, SCN10A, SDHAF4, SEMA4D, SFT2D2, SFXN1, SGK1, SGMS2, SH2D4A, SHISA3, SI, SIPA1L1, SIPA1L2, SIRT5, SLC16A9, SLC17A6, SLC2A10, SLC30A8, SLC45A1, SLC6A16, SLC6A6, SLC7A11, SLCO3A1, SLCO4C1, SLIT3, SMAD4, SMCO4, SMG7, SMIM20, SMO, SMYD3, SNRPB2, SNRPG, SNW1, SNX16, SNX5, SP3, SP4, SPACA3, SPAG9, SPATA17, SPATA31F3, SRFBP1, SRRD, ST8SIA1, ST8SIA2, STAG1, STAM, STAMBP, STON2, STPG2, STX19, SUB1, SVIP, SYNE1, TAF2, TAFA5, TANK, TBC1D15, TBC1D22A, TBC1D32, TBCE, TCF21, TDRD12, TECPR2, TEDDM1, TENT4A, TEX35, TFAM, TFF1, TFPI, TGFB3, TGFBR2, TGIF2, THBS2, THRSP, THUMPD2, TICAM2, TIPIN, TLE3, TLL1, TMA16, TMEM132B, TMEM182, TMEM213, TMEM225B, TMEM270, TMEM38B, TMEM51, TMEM60, TMF1, TMTC3, TNC, TNFAIP3, TNFRSF17, TNNT2, TNRC6A, TOM1, TOR1AIP2, TOX2, TPD52L3, TRH, TRIM16, TRIM36, TRIM40, TRIM42, TRIP11, TRMT11, TRNP1, TRNT1, TSLIG1, TSPAN19, TTC17, TTC32, TTPA, TULP3, TXNL1, UROS, USH2A, USP15, USP28, USP38, VAT1L, VGLL4, VPS13B, VPS13C, WDR26, WDR76, WEE1, WFDC5, WNK2, WNT7A, WRNIP1, WSB2, WTAP, WWOX, XPC, YARS1, YIPF3, YIPF4, YME1L1, YTHDF3, ZBBX, ZC3H7A, ZCCHC7, ZDHHC17, ZDHHC2, ZFP42, ZFPM2, ZFTRAF1, ZMAT4, ZNF280D, ZNF467, ZNF507, ZNF608, ZNF774, ZNF775, ZPBP

Column: 13059_2024_3307_MOESM1_ESM.xlsx-Table_S3-GS1_Name
Genes (688): ABCA13, ABLIM1, ACOXL, ACRV1, ACSL1, ADARB1, ADCY2, ADCY8, ADD3, ADGRA3, ADGRB3, ADGRF5, ADPGK, ADRA1A, AFF3, AGFG1, AGO2, AGXT2, AIRE, AJAP1, AKAP13, AKAP6, ALG11, ANK3, ANKRD28, ANKRD34C, ANKRD44, ANKRD61, ANKRD66, ANKS1B, ANO2, ANO5, ANO6, AP1B1, AP4S1, APAF1, APOLD1, AQP4, ARHGAP28, ARHGEF28, ARL14EPL, ARL4C, ASF1A, ASNS, ASPRV1, ASTN2, ASXL1, ATP5PO, ATP6V0D2, ATP6V1B1, ATP6V1G3, ATXN1, BBS10, BHLHE40, BHMT, BMPR1B, BNC1, BRINP3, BTBD2, C5AR1, CAB39L, CABLES1, CACNA1E, CACNA1I, CALCOCO1, CAND1, CAPRIN2, CAT, CBLN4, CCDC34, CCDC92B, CD163L1, CD300E, CDCA7, CDH11, CDH12, CDH13, CDH18, CDH2, CDKN2B, CELF2, CERKL, CES4A, CETN3, CFAP126, CFAP299, CFH, CHAC2, CHCHD7, CHL1, CHN2, CHODL, CIDEC, CIPC, CLDN11, CLDN14, CLEC2B, CLEC2L, CLEC4G, CLIC4, CLMP, CLN8, CLNK, CMPK2, CNOT6, CNTN1, CNTN6, CNTNAP2, COBL, COL11A1, COL12A1, COL14A1, COL9A1, COMMD9, COPG1, COX10, COX7B2, CPPED1, CPXM2, CRADD, CREB3L1, CREBRF, CRLF3, CRY1, CSMD1, CTBP2, CUBN, CUL1, CUL2, CYLD, CYP26B1, CYRIA, CYTIP, DAB2IP, DAPK2, DBX1, DCC, DCSTAMP, DCXR, DDHD1, DDX31, DEFB124, DENND11, DGKI, DGKZ, DHRS11, DHRS4, DHRS9, DHX40, DIPK1C, DLG2, DMRTA1, DNAH10, DNAH5, DNMT1, DOCK1, DOCK8, DOK2, DOP1B, DPP6, DPYSL3, DRD1, DSE, DST, DTNA, DYNC1LI1, DYNC2I1, DYRK1A, EARS2, EDN1, EGFLAM, EGLN3, EIF5, ELAVL4, ELMO1, ELOVL4, EMCN, EMP1, EPB41L3, EPHA4, EPHB6, ERC2, ERCC4, ETAA1, ETS1, ETV1, FAM110C, FAM114A1, FAM171A1, FAM177A1, FAM184A, FAM25A, FAM3D, FAM78A, FAM78B, FAM91A1, FAT3, FAT4, FAXC, FBLN2, FBLN7, FBP2, FBXW2, FCAR, FCGBP, FEZF1, FGF20, FGGY, FHIP2A, FIS1, FLRT2, FN1, FNDC1, FOXB2, FOXD2, FOXJ3, FOXN2, FRAS1, FRG1, FRMD4B, FRS2, FSCB, FUT9, GABRA2, GABRA6, GABRB3, GABRG3, GALNT14, GALNTL5, GATAD2A, GBA3, GCLC, GDAP1, GFI1, GHITM, GIMAP4, GIMAP7, GIMAP8, GIMD1, GJB5, GLI3, GNA14, GNG8, GPM6A, GPR61, GPR87, GRAMD1A, GRAP, GRB2, GRIA1, GRIK4, GRIN2A, GRIP1, GRXCR1, GSG1L, GSS, GSTA2, GXYLT1, H3-5, H4C4, HAVCR1, HCRTR2, HDAC5, HELB, HHIP, HINT3, HOMER1, HORMAD2, HS3ST3B1, HTR1A, HTR2A, HUS1, HYDIN, IFNLR1, IFT70A, IGFBP7, IL12RB2, IL13, IL17A, IL17F, IL5RA, ILDR1, INSYN2B, IPO8, IQGAP1, IQGAP2, IRX2, IRX3, ITGB1BP1, ITGB6, JARID2, KAZN, KBTBD6, KCNA5, KCNG3, KCNH1, KCNIP4, KCNJ15, KCNJ6, KCNK16, KCNU1, KCTD14, KCTD8, KIAA0319L, KIAA2013, KIF13B, KIF16B, KIF26B, KIF6, KLF5, KMT2C, KMT5B, KRTAP10-11, LBP, LDLRAD4, LEPR, LGALS2, LGALS8, LHFPL2, LHFPL3, LHX8, LIMCH1, LINGO2, LMBRD1, LONRF2, LPIN2, LRATD1, LRGUK, LRP1, LRP6, LRRC30, LRRC49, LRRC4C, LRRC52, LRRIQ3, LSM8, LYPLAL1, LZTFL1, LZTS1, MAP7D1, MAPK10, MAPK1IP1L, MAPK8, MAPKBP1, MBOAT1, MC4R, MCUB, MDH1B, MED21, MEF2C, MEGF10, MEGF11, MELK, METTL24, MFAP5, MFHAS1, MMD, MME, MMP3, MOBP, MORC1, MPDZ, MPP7, MPPED2, MPV17, MREG, MROH9, MS4A1, MTFR2, MTRR, MTSS2, MTTP, MYLK, MYO16, MYO1A, MYOZ2, MYT1L, NAA60, NAALADL2, NALCN, NAP1L4, NAV3, NCAM2, NCEH1, NDN, NECTIN3, NEDD4L, NEK7, NGF, NIM1K, NIPAL1, NKAIN3, NKX2-6, NLRP9, NOCT, NOL4, NOX4, NPAS1, NR2C2, NR5A2, NRCAM, NRSN1, NRXN1, NSG2, NSMCE3, NUAK1, NUDT4, NUDT7, ODC1, OGFRL1, ONECUT1, OPCML, OR10V1, OR4C16, OR5AS1, OR5M10, OSGEPL1, OTUD1, OXGR1, PACRG, PAH, PAK2, PALM2AKAP2, PAPPA2, PAQR3, PAX5, PCDHA13, PCDHGA2, PCNX2, PCSK5, PDE11A, PDE8A, PDP1, PDP2, PFKFB3, PGAM1, PHF14, PHF2, PIP4K2A, PITX2, PKIB, PKNOX2, PLA1A, PLA2G4E, PLAC9, PLAGL1, PLCXD3, PNMA2, PODXL2, POP1, POU2F1, POU3F2, PPARGC1A, PPFIA2, PPIA, PPIL4, PPP1R3B, PRDM1, PRDM2, PREX1, PRKACB, PRLR, PROX1, PRRC2B, PSKH2, PSMB4, PSMD12, PTCHD3, PTK2B, PTPRO, PTPRR, PTPRT, PTPRU, PUS7, QRFPR, QSOX2, QTMAN, R3HDM2, RAB11FIP2, RAB11FIP4, RAB2A, RAB4A, RALB, RALGPS1, RALYL, RAPGEF4, RASGRF2, RASSF3, RBFOX1, RBFOX3, RCAN2, RCOR1, RDH16, REEP3, RERE, RESF1, RGS2, RGS7BP, RHOB, RLN3, RNF144A, RNF150, RNF152, RNF182, RNF19A, RNF19B, RNF44, RNGTT, RORB, RP1, RPRD1A, RPS29, RPTN, RREB1, RUBCNL, RYR2, SACK1B, SAE1, SAMD5, SCIMP, SCN5A, SCN7A, SDCBP2, SEL1L, SEMA5A, SERPINA6, SERPINB12, SGMS1, SH3BGR, SHISAL2B, SIAH1, SIL1, SIPA1L1, SIPA1L2, SKOR2, SLAMF1, SLC11A2, SLC1A2, SLC1A6, SLC24A2, SLC25A25, SLC25A46, SLC2A9, SLC35A3, SLC35B4, SLC35F3, SLC38A1, SLC47A1, SLC5A11, SLC6A2, SLC6A4, SLC71A2, SLCO5A1, SLITRK5, SLITRK6, SMAD3, SMAD7, SMAD9, SMAGP, SMARCA2, SMLR1, SNAPC3, SNRNP35, SNRNP48, SNTB1, SOCS7, SOD2, SORBS1, SOS1, SOWAHB, SOX14, SP5, SPOCK1, SPON1, SPRED2, SPRY2, SPTBN1, SRD5A2, SRGN, SSPN, ST6GAL2, ST8SIA2, ST8SIA3, STIM2, STK32B, STOX2, STRA6, STXBP6, SULF1, SUMF1, SV2B, SVOPL, SZRD1, TAC4, TACSTD2, TAF3, TAFA1, TAFA2, TANC1, TAS2R1, TBC1D12, TBC1D14, TBC1D32, TBL1XR1, TDRD3, TENT5C, TES, TGFB2, TGFB3, THEMIS, THRAP3, THSD4, TIMCC, TIPE1, TLCD3B, TLN2, TM6SF1, TMC3, TMCC1, TMED7, TMEM114, TMEM131L, TMEM132B, TMEM178B, TMEM183A, TMEM232, TMEM254, TMIGD1, TMPO, TMPRSS6, TMT1A, TNC, TNFAIP8, TNFSF15, TNIP3, TNR, TNS1, TOX3, TP53BP2, TPBG, TPH1, TRIM2, TRNT1, TSHR, TSPAN15, TTC28, TTC39C, TUSC1, TYR, TYRP1, UBAP1, UBASH3B, UBE2E2, UBE4B, UBXN10, UCP1, UGT8, ULK4, UNC5D, UPF1, USP18, USP25, UVSSA, WDFY3, WDR11, WDR3, WDR33, WHAMM, WNT5A, WNT9A, WWC1, XDH, XKR4, XYLT1, YAE1, YJU2B, YKT6, ZBTB3, ZFP69B, ZHX2, ZIC4, ZNF24, ZNF283, ZNF385D, ZNF438, ZNF596, ZNF692, ZPLD1

Column: 13059_2024_3307_MOESM1_ESM.xlsx-Table_S3-GS2_Name
Genes (604): ABCB11, ABCC11, ABCC6, ABHD12, ABHD4, ABLIM1, ACTR3B, ACVR1C, ADAMTS18, ADAMTS9, ADCYAP1, ADGRA3, ADGRE5, ADGRF1, ADIRF, ADPRH, ADRA2A, AFAP1L2, AFDN, AGBL1, AGBL4, AGXT2, AICDA, AIMP1, AIMP2, ALCAM, ALDH8A1, ALDOA, AMY2B, ANAPC10, ANKAR, ANXA13, ANXA5, APAF1, APELA, API5, ARHGAP24, ARID2, ARID5B, ARL14EP, ARRDC3, ASAH2, ASAP2, ASB3, ASCL1, ASIC2, ASPH, ASTN1, ATF7IP2, ATP6V0A4, ATP6V0E1, ATP6V1B2, ATP7B, AZIN1, B3GALT2, BASP1, BCKDHB, BCL11A, BCL2L14, BCLAF1, BICD1, BIN2, BLOC1S3, BMP2, BRINP3, BTBD1, BTBD3, BTD, BUB1, C1D, C1GALT1, C5AR2, C6, CABYR, CACNA1C, CALHM6, CAPN14, CAPN2, CAPNS2, CARD11, CARS1, CAV2, CBR3, CCDC33, CCDC34, CCDC50, CCT8L2, CD209, CD48, CD5L, CD82, CD84, CD8B, CD96, CDC40, CDC7, CDCA7, CDH10, CDH16, CDH4, CDHR2, CDKAL1, CDKN2A, CEP128, CEP19, CEP85L, CERK, CES3, CHAF1B, CHD6, CHD9, CHEK2, CHRAC1, CHST10, CHST9, CIAO2A, CIT, CKAP4, CKMT2, CLDN15, CLTC, CNGA1, CNOT10, CNST, CNTN6, COA6, COX10, COX7A2, COX7B2, CPD, CPEB2, CPNE8, CPSF3, CPVL, CREM, CRTAM, CSTA, CYB5A, CYTL1, DAAM2, DACT3, DAPL1, DCBLD2, DDX10, DDX47, DEPTOR, DERL1, DGKZ, DIAPH3, DIS3L, DKK2, DLD, DMRTA2, DMXL1, DNMT3L, DPP10, DPYD, DPYSL2, DRD5, DTNA, DTNBP1, DUSP10, DYNLRB2, DYRK1A, DYSF, EDEM1, EDNRA, EFHB, ELAC2, ELF2, ELMO1, ELMOD2, ENPP2, ENPP5, ENTREP2, EPHA7, EPN2, EPSTI1, ERICH2, ETV1, F2RL2, FAM107A, FAM174B, FASTKD2, FASTKD3, FBP1, FBXL4, FBXO42, FCGR2A, FERMT2, FGF1, FGF5, FIGN, FKBP1A, FLRT3, FMO3, FOXD3, FOXE3, FOXG1, FOXI1, FPGT, FRMPD2, FSD2, FZD1, FZD8, GABRA1, GABRA4, GABRA5, GABRB2, GALNT7, GARNL3, GBA3, GCK, GDAP2, GDPD4, GFPT2, GFRAL, GGTA1, GIMAP5, GIMAP7, GIMAP8, GINM1, GJB4, GJB6, GNAI3, GNAQ, GNPDA2, GPAT3, GPR149, GPR179, GRAMD2B, GRID1, GRID2, GSDMC, GSG1, GTF3C4, GTPBP10, GUCA2A, HACD2, HCRTR2, HDAC11, HEATR1, HELT, HGF, HLF, HMGA2, HS3ST3B1, HS3ST4, HS3ST5, HSPA8, HTR1E, IER3IP1, IER5, IFT43, IKBIP, IKZF2, IL12B, IL17A, IL17F, IL22RA1, IL27RA, IL34, IL5RA, INHBC, INTS4, IRAK1BP1, IRAK3, ITGBL1, IZUMO3, JMJD1C, JMJD7, JMY, KCNA1, KCNG1, KCNJ3, KCNK17, KCNMA1, KCNT2, KCTD17, KIAA1217, KIF13B, KIF24, KIR2DL5A, KIRREL3, KLHL25, KLRF2, KLRG2, KMT2E, KRR1, LAMA1, LAMB1, LCA5L, LHX3, LIF, LIFR, LMCD1, LONRF1, LONRF2, LRRC63, LRRFIP2, LURAP1L, LVRN, LYPD5, LYZL1, MAGEL2, MAN1A2, MAN2B1, MAP3K21, MAP7D1, MAPRE2, MASP1, MBD3L3, MBL2, MCC, MCM2, MCUR1, MDK, MECR, MED10, MFSD1, MGST2, MGST3, MICU3, MIMS1, MLXIPL, MMP12, MRI1, MRM1, MRPL1, MRPS5, MS4A5, MTA3, MTERF2, MTFP1, MTR, MXD1, MYADM, MYH7B, MYOM1, MYOM2, NAIF1, NAV2, NCDN, NCKAP5, NDST1, NDST3, NDST4, NEMP1, NEUROD1, NEUROG3, NFIA, NFIB, NHLRC1, NHSL3, NLRP12, NOD2, NOL4L, NOP56, NOS1, NPHP4, NR2E3, NR2F2, NRIP1, NRXN3, NTF3, NTM, NYAP2, OASL, OMA1, OMG, OPCML, OR5L2, OR7C2, OR9G1, ORC5, OSBPL8, P2RY14, PALLD, PAMR1, PCDHGA8, PCSK2, PDCL3, PDGFC, PDK1, PDLIM1, PDZRN4, PERP, PEX5, PGA5, PGBD5, PHOX2B, PITPNC1, PLA2G2C, PLA2G7, PLAG1, PLPP4, PNPLA3, PODXL, POFUT2, POLR2D, POLR2G, POLR3G, POP4, POU4F2, PPCDC, PPFIA4, PPP1R14C, PPP1R21, PPP2R3C, PRDM9, PRIM2, PRKAG2, PRKN, PRLR, PRR5L, PRUNE2, PSMC4, PTN, PTPN13, PTPN3, PTPRT, PUM2, PUM3, RASGRP1, RBFOX1, RBP7, RCN1, REEP3, REM1, RERG, RFK, RIDA, RILPL2, RIMS2, RINT1, RNF216, RNF223, RNF38, RP1, RPAP2, RPS15A, RPUSD3, RRP12, RRP15, RSAD2, RSU1, RWDD3, S1PR2, SAAL1, SACK1A, SALL3, SARAF, SCAMP1, SCN1B, SDR9C7, SEC24B, SEL1L, SELENBP1, SELL, SERBP1, SERPINA1, SETDB2, SF3B5, SFMBT2, SFXN1, SH3BP4, SH3GL3, SH3YL1, SHANK2, SHISA2, SHISA9, SHISAL2B, SIGLEC11, SINHCAF, SIPA1L2, SKIL, SLC22A11, SLC25A3, SLC25A46, SLC28A1, SLC44A5, SLC5A7, SLC6A20, SLCO3A1, SLITRK1, SLITRK5, SLMAP, SMAD3, SNCA, SNRPB2, SOCS2, SOCS4, SORD, SOWAHA, SOX17, SPRY1, SREK1IP1, SRRM1, ST3GAL1, STARD5, STC1, STMN4, STON2, STRN3, STXBP6, SUCLG1, SUCLG2, SULF1, SV2B, SVIL, SWAP70, TAFA4, TAS2R39, TBC1D22A, TBXAS1, TCHH, TDRD15, TENT2, TET3, THAP10, THOC1, TICAM2, TIMCC, TIMD4, TK2, TLR2, TLR4, TLR6, TM7SF3, TMED3, TMEM14A, TMEM154, TMEM160, TMEM185B, TMEM218, TMEM232, TMEM236, TMEM26, TMEM44, TMPRSS12, TMPRSS15, TMX4, TNFSF13B, TOMM20, TRAF3, TRAK1, TRAPPC3, TRAT1, TRH, TRHDE, TRIB2, TRIM35, TRMT11, TRNT1, TRPV6, TSHZ3, TTC39B, TTK, TTLL7, UBE2E2, UBFD1, UCK2, UCN, UNC45B, UNC5C, USP1, USP15, USP24, UTF1, VCAN, VPS26C, VRK2, VSTM2A, WBP4, WDR87, WDSUB1, WEE2, WNT5A, WT1, WWC1, XDH, XKR9, XPNPEP1, XPO6, XPO7, XYLT1, YAF2, YEATS4, YIPF7, ZBTB14, ZBTB34, ZBTB40, ZC3H8, ZCCHC7, ZFP69, ZIC1, ZMIZ2, ZNF397, ZNF518B, ZNF672, ZNF774, ZNF775, ZPBP2, ZRANB1

Column: 13059_2024_3307_MOESM1_ESM.xlsx-Table_S3-GS3_Name
Genes (625): AADAT, AASS, ABCE1, ABHD13, ABRAXAS1, ABTB2, ACADM, ACOX2, ACP1, ACTN2, ACTR2, ADAM12, ADGRL2, AGAP1, AGTPBP1, AKAIN1, AKAP13, ALDH9A1, ALG10, ALG5, ALG6, ALOX5, AMIGO1, AMMECR1L, AMN1, ANAPC10, ANKRD50, ANKRD53, ANKRD55, ANKRD9, ANXA10, ANXA11, AOAH, AP3B1, APBA2, ARHGAP22, ARHGAP23, ARHGAP24, ARHGAP35, ARL6IP1, ARL8B, ASB16, ASNSD1, ATAD5, ATG5, ATIC, ATOSA, ATP10B, ATP5F1C, ATP5MC2, ATP6V0A2, ATP6V0D2, ATP9B, B3GAT1, B3GAT2, BARHL1, BARX1, BASP1, BAZ2B, BBOX1, BBS4, BCL11B, BEND5, BHLHE41, BHMT2, BICC1, BLMH, BPI, BRD1, BRINP2, C1QTNF7, CA13, CA8, CALHM5, CAPN8, CAPRIN2, CARMIL3, CASP6, CBLB, CCDC14, CCDC85A, CCDC90B, CCNY, CCR9, CCSAP, CCSER2, CD180, CD48, CD80, CD84, CDC42EP1, CDC50A, CDC73, CDH13, CDH18, CDH2, CDH5, CDK14, CDKL4, CDKN1B, CENPF, CENPU, CERK, CES2, CHEK1, CHKA, CHL1, CHRM4, CHST10, CHST9, CLDN18, CLSTN3, CLVS1, CMPK1, CMTM1, CMYA5, CNGB3, CNOT6L, CNR1, CNTN4, COL19A1, COPS8, COQ3, COXFA4, CPEB4, CRBN, CTSL, CWC27, DAD1, DAPL1, DAZAP2, DBX2, DCDC2, DCP1B, DDIT4L, DDX39A, DEFB108B, DEFB123, DFFB, DGUOK, DHX15, DHX34, DIAPH3, DIPK1C, DNAH6, DNAJC15, DNAJC21, DNMT3A, DPYS, DPYSL2, DRC8, DSCC1, DSP, DTNA, DUSP22, DYTN, E2F7, E2F8, EFCAB10, EFNB2, EHD3, ELAVL4, EMP2, ENPP4, EOGT, EPB41L4B, ERICH5, ERLEC1, ESD, ESYT2, ETNPPL, ETS2, EVI2A, EVI2B, EXOSC1, EXOSC9, EZH2, F2R, FAF2, FAM174B, FAM234B, FBL, FBP2, FCER2, FGF9, FGFR2, FHIP2A, FJX1, FLNB, FRG1, FUT8, GABRA4, GABRA6, GABRB1, GABRB2, GABRB3, GABRG3, GALNT11, GBA3, GCNT1, GDF1, GFRA2, GFRAL, GGA1, GIMAP7, GIMAP8, GIMD1, GJA1, GJB3, GJD4, GLIPR1, GLMN, GPA33, GPR141, GPR26, GPR55, GPRIN3, GRB10, GRHL3, GRM5, GSDMB, GTF3C2, GUCA2B, GUF1, H2AZ2, H4C4, HACL1, HAPLN1, HAS2, HAVCR1, HDAC2, HDGFL3, HDHD2, HELB, HIGD1C, HIVEP1, HLX, HMCES, HOMER2, HPCAL1, HRH2, HSCB, HSD17B4, IAH1, IBTK, IKBIP, IL23R, IL4, INHBE, INSYN2A, IPO8, IQGAP2, IRF2BP2, IRX1, ISLR, ITPR1, ITPRID2, IYD, JAGN1, JMJD1C, JPH1, KANK4, KAT7, KATNAL1, KBTBD11, KBTBD7, KCNAB2, KCNIP4, KCNK5, KCNN4, KCTD12, KDM8, KHDRBS3, KIAA1191, KIAA1217, KIR3DL1, KLF7, KLHL25, KLHL28, KLHL3, KLHL31, KRCC1, KRTAP10-2, KSR2, LACTB2, LAMB1, LARP6, LCP1, LEPROT, LEPROTL1, LETMD1, LGALSL, LGR4, LHX9, LLPH, LMOD3, LNPK, LONP2, LPL, LRP2, LRR1, LRRC49, LSG1, LYPLAL1, MACO1, MAEA, MAL, MANEA, MANSC1, MAP10, MAP3K20, MAPK9, MAU2, MBLAC2, MBNL2, MC4R, MCM3, MCM9, MDK, MEGF9, MELK, MEP1A, METTL22, METTL25, MEX3C, MGST2, MINPP1, MIX23, MKRN3, MMP1, MND1, MOCS1, MON2, MPST, MR1, MRPL42, MRPS33, MRTFB, MSRA, MSX1, MUC19, MYCN, MYDGF, MYL7, MYSM1, NAA11, NCOA7, NDUFAB1, NEFH, NEK5, NKAIN2, NKX3-1, NMS, NMT2, NOC3L, NOG, NPAS2, NTM, NUDT12, NUDT2, NUP210, OLFM3, ONECUT2, OTOR, OXCT1, P2RY13, PARP12, PAX5, PCDH9, PCNX1, PDE11A, PDE5A, PDHA2, PDPN, PFKL, PHF11, PHLDA2, PIBF1, PIGN, PIGX, PLA2G2F, PLA2G4B, PLA2G4D, PLEKHF1, PLOD1, PLPP3, PLPP7, PLXNA4, PMS2, PNPLA5, POGLUT3, POLR2B, PRAG1, PRDM14, PRDM8, PRKAB1, PRKCA, PRORP, PRRC1, PRSS12, PRSS2, PSIP1, PSKH2, PTGES2, PTGIR, PYGB, RAB23, RAC3, RALA, RALGPS2, RALYL, RAP1GAP2, RARB, RARRES1, RBM45, RBMS1, RCOR3, RFX1, RFX5, RILPL1, RIMKLB, RNF112, RNF144A, RNF180, RNMT, RPL23, RPRD1A, RPS14, RRAD, RTP1, RUFY4, SACK1G, SAMD13, SAMM50, SBK1, SCCPDH, SCN10A, SCN9A, SDHC, SDK1, SDR16C5, SEC14L2, SELP, SEMA3D, SENP8, SERGEF, SERPINA10, SETD4, SGMS1, SGO1, SH3BP5L, SHOC2, SHROOM1, SHROOM3, SIPA1L3, SLC17A6, SLC18A1, SLC2A5, SLC35B4, SLC37A2, SLC38A2, SLC39A6, SLC45A1, SLCO3A1, SLCO5A1, SLITRK6, SMAP2, SMYD2, SMYD3, SNCG, SNPH, SNRNP27, SNX1, SNX20, SNX29, SOCS6, SP3, SPAG1, SPAG16, SPATA19, SPEF2, SPTLC3, SRD5A2, SREK1IP1, SSBP1, STAC, STAM, STEAP1, STK32A, STK38L, STON1, STON2, STX11, STXBP5, SUCLG1, SV2B, SYNC, TAC1, TAC3, TACR2, TAF6L, TAGAP, TARP, TBC1D19, TBC1D22A, TBC1D31, TBC1D4, TBCK, TBK1, TBX15, TBX20, TBX3, TCHHL1, TCP11L2, TEKTL1, TENT4A, TENT5C, TFAP2E, TFEC, THRAP3, THSD7B, TIMCC, TIMD4, TIMP4, TLE3, TLR10, TLR4, TM4SF20, TM9SF2, TMEM100, TMEM132B, TMEM132C, TMEM169, TMEM184C, TMEM200C, TMEM213, TMEM263, TMEM33, TMEM38B, TMEM54, TMEM67, TMEM68, TMPO, TMTC2, TNFAIP3, TNFSF10, TNNI3K, TNRC6A, TOMM20, TPRA1, TRAPPC3, TRDMT1, TRIL, TRIM48, TRIM64, TRIO, TRMT10A, TRUB1, TTC17, TTC29, TTC3, TTK, TUSC1, TUSC3, TXK, TYR, TYRP1, UBE2E2, UBE2N, UBE2QL1, UFL1, UGT1A1, UNC5D, USP25, USP53, UTP15, UTS2B, VANGL1, VAT1L, VLDLR, VPS13A, VPS26C, VPS37D, VRK3, WAC, WASF1, WDHD1, WDR1, WDR3, WDR83OS, WDSUB1, WEE1, WNT3A, WNT5A, WTAP, XKR4, XRCC2, XRRA1, YES1, YPEL2, YTHDF3, ZBED2, ZBTB43, ZC3H12D, ZC3H4, ZC3H6, ZCCHC9, ZCRB1, ZDHHC2, ZDHHC22, ZFP36L1, ZFP42, ZIC4, ZNF518B, ZNF594, ZNF597, ZNF622, ZNF648, ZNF775, ZNF792, ZNG1B, ZNHIT1, ZNRF3, ZSCAN2, ZSCAN30

Column: 13059_2024_3307_MOESM1_ESM.xlsx-Table_S3-GE1_Name
Genes (636): ABCA13, ABLIM1, ACRV1, ACTR3B, ACVR1C, ADARB1, ADD3, ADGRA3, ADGRF1, ADIRF, ADPRH, ADRA1A, AGL, AGO2, AIMP2, AIRE, AJAP1, AKAP13, ALCAM, ALG11, ANKAR, ANKRD28, ANKRD34C, ANKRD66, ANKS1B, ANO2, ANO6, AP4S1, APAF1, APOLD1, AQP4, ARHGAP28, ARHGAP35, ARHGEF12, ARHGEF28, ARRDC3, ASB3, ASCL1, ASNS, ASPH, ASTN1, ASXL1, ATP5F1C, ATP5PO, ATP6V0A2, ATP6V0E1, ATP6V1G3, BBS10, BHMT, BIN2, BLMH, BMP2K, BNC1, BRINP3, BUB1, C5AR1, CAB39L, CABLES1, CACNA1I, CALCOCO1, CAND1, CAPN14, CARS1, CASR, CBLN4, CBR3, CCDC34, CCDC92B, CCSER1, CCT8L2, CD163L1, CD209, CD300E, CD48, CD82, CDCA7, CDH11, CDH12, CDH18, CDH2, CDK14, CDKL4, CDKN2B, CES3, CETN3, CFAP126, CFH, CHEK2, CHL1, CHODL, CIDEC, CIPC, CLDN14, CLEC2L, CLMP, CLN8, CLNK, CMPK2, CNOT6, CNST, CNTN1, CNTN4, CNTN6, CNTNAP2, COL11A1, COL25A1, COX10, COX7A2, COX7B2, CPEB2, CPNE8, CPPED1, CPVL, CPXM2, CRADD, CREB3L1, CRY1, CRYL1, CSMD1, CTBP2, CUL2, CYP26B1, CYRIA, CYTL1, DAAM2, DACT3, DAPK2, DAPL1, DBX1, DCDC2, DCSTAMP, DCXR, DDHD1, DDX10, DEFB124, DEPTOR, DGKI, DKK2, DLG2, DMRTA1, DMXL1, DOCK8, DOK2, DPYSL3, DRC8, DRD1, DSE, DST, DTNA, DTNB, DTNBP1, DYNC1LI1, DYNC2I1, EDN1, EFCAB10, EGFLAM, ELAVL4, ELOVL4, EMCN, EMP1, EPB41L3, EPB41L5, EPHA4, EPHB6, EPSTI1, ERC2, ERCC4, ETAA1, ETV1, EXOC4, F2RL2, FAF2, FAM177A1, FAM78A, FAM78B, FAM91A1, FAR1, FAT4, FAXC, FBLN2, FBLN7, FBP1, FBXW2, FCGBP, FEZF1, FGD5, FGF1, FGF20, FGF5, FHIP2A, FIS1, FKBP1A, FLRT2, FNDC1, FOXB2, FOXJ3, FOXN2, FRMD4B, FSCB, FUT9, GABRA5, GABRA6, GABRB2, GABRB3, GALNTL5, GALNTL6, GBA3, GCLC, GDAP1, GDAP2, GDPD4, GFI1, GGNBP2, GGTA1, GHITM, GIMAP7, GIMAP8, GIMD1, GINM1, GJB5, GLIPR1, GNAQ, GPM6A, GPR61, GPR87, GRAMD1A, GRAP, GRB2, GRHL2, GRIA1, GRID1, GRIN2A, GRM5, GRM7, GRXCR1, GSDMB, GSS, GSTA2, GTF3C2, GTF3C4, GXYLT1, H4C4, HCRTR2, HELT, HGF, HHIP, HINT3, HMGA2, HOMER2, HORMAD2, HS3ST3B1, HS3ST4, HTR1A, HUS1, HYDIN, IER5, IFNLR1, IL17A, IL17F, IL23R, IL34, INHBC, INSR, INSYN2A, INSYN2B, IPO8, IRAK1BP1, IRAK3, IRX3, ITGA8, ITGB1BP1, ITPR2, KBTBD6, KCNA1, KCNG3, KCNJ15, KCNJ3, KCNJ6, KCNMA1, KCNU1, KCTD14, KCTD8, KIAA2013, KIF26B, KIF6, KIR2DL5A, KLHL3, KLRF2, KMT5B, KRTAP10-11, LAMB1, LBP, LDLRAD3, LDLRAD4, LEPR, LGALS8, LGALSL, LHFPL3, LIMCH1, LONRF1, LONRF2, LPCAT2, LRATD1, LRP2, LRP6, LRRC30, LRRC49, LRRC4C, LRRC52, LRRIQ3, LSG1, LSM8, LVRN, LYPD5, LYPLAL1, LZTFL1, LZTS1, MACROD2, MAEA, MAL, MAML3, MAP7D1, MAPK10, MAPK8, MAU2, MBOAT1, MC4R, MCM2, MCM9, MDH1B, MED21, MEF2C, METTL24, MFAP5, MGA, MMD, MME, MMP3, MOBP, MORC1, MPPED2, MREG, MROH9, MRPL1, MS4A5, MSH3, MTR, MTRR, MTTP, MXD1, MYLK, MYO16, MYO3B, MYOM1, NALCN, NBAS, NCAM2, NCDN, NCEH1, NDN, NDST4, NECTIN3, NEK7, NEMP1, NEUROD1, NF1, NFIB, NIM1K, NIPAL1, NKX2-6, NLGN1, NLRP12, NOCT, NOD2, NOX4, NR2C2, NRCAM, NRG3, NRXN1, NSG2, NSMCE3, NTRK2, NUAK1, NUDT4, NUDT7, NYAP2, ODC1, OR10V1, OR4C16, OR5AS1, OR5M10, ORC5, OTUD1, OXCT1, OXGR1, PACRG, PALM2AKAP2, PAMR1, PAX5, PCDH15, PCDH9, PCSK5, PDE11A, PDE7B, PDK1, PDP1, PDP2, PFKFB3, PGAM1, PHF2, PIBF1, PIGX, PITX2, PLAC9, PNMA2, POLR2D, POP1, POU3F2, POU6F2, PPCDC, PPP1R12B, PPP1R14C, PPP1R3B, PRDM1, PRDM2, PRIM2, PRKACB, PRLR, PROX1, PSKH2, PSMB4, PSMD12, PTCHD3, PTPN13, PTPRK, PTPRT, PTPRU, QRFPR, QTMAN, RAB11FIP2, RAB11FIP4, RAB4A, RAD50, RALYL, RBFOX1, RBMS1, RBP7, RCAN2, RCOR1, RDH16, REEP3, RERG, RESF1, RGS2, RGS7BP, RHOB, RILPL1, RLN3, RNF144A, RNF169, RNF182, RNF19A, RNF19B, RNGTT, RP1, RPRD1A, RPS29, RPTN, RRP15, RUBCNL, S1PR2, SAAL1, SACK1A, SACK1B, SAMD5, SARAF, SCAMP1, SCIMP, SCN10A, SCN7A, SDR16C5, SEC14L2, SEC24B, SEL1L, SERPINA1, SERPINB12, SETDB2, SF3B5, SGCD, SH3BP4, SH3YL1, SIAH1, SINHCAF, SIPA1L2, SKOR2, SLAMF1, SLC1A6, SLC24A2, SLC25A25, SLC25A46, SLC28A1, SLC2A9, SLC35B4, SLC35F3, SLC38A1, SLC44A5, SLC5A11, SLC7A14, SLCO3A1, SLCO5A1, SLITRK5, SLITRK6, SLMAP, SMAD7, SMAP2, SMARCA2, SMLR1, SNAPC3, SNRNP48, SOCS4, SOCS7, SOD2, SORCS3, SOWAHA, SOWAHB, SPRY2, SRD5A2, SRRM1, ST6GAL2, ST8SIA3, STAM, STARD3NL, STIM2, STK32B, STMN4, STOX2, SVOPL, SYN2, SZRD1, TAC4, TACSTD2, TAFA1, TAFA2, TANC1, TAS2R1, TBC1D32, TBC1D9, TBK1, TBL1XR1, TBX15, TDRD15, TDRD3, TENM2, TENT2, TENT5C, TES, THSD4, THSD7A, TIMD4, TIPE1, TLR4, TLR6, TM6SF1, TMC2, TMC3, TMED7, TMEM114, TMEM131L, TMEM132B, TMEM154, TMEM183A, TMEM218, TMPO, TMPRSS12, TMPRSS6, TMX4, TNC, TNFSF13B, TNFSF15, TNIP3, TNS1, TOMM20, TOX3, TP53BP2, TPBG, TRABD2B, TRDMT1, TRH, TRHDE, TRNT1, TSHR, TSPAN15, TTC39C, TTLL5, TUSC1, TYRP1, UBAP1, UBFD1, UBXN10, UNC45B, UNC5C, USP18, USP25, VAX2, VCAN, VPS26C, VRK3, WDR11, WDR87, WEE2, WNT9A, XDH, XKR4, XKR9, XPO6, XYLT1, YEATS4, YJU2B, YKT6, YPEL2, ZBTB3, ZBTB34, ZHX2, ZIC1, ZMIZ2, ZNF24, ZNF385D, ZNF438, ZNF518B, ZNF536, ZNF596, ZNF692, ZNF774, ZPBP2, ZPLD1, ZSWIM6
